Paper: PMC6771409
Source: Rummagene, which extracts columns of genes from supplementary tables. Genes are given as human symbols even where the study used another organism, and not in the table's order.

Column: supp_gr.249219.119_Supplemental_Table_S6.xlsx.xlsx-Feuil1-Supplemental_Table_S6_xlsx_Primers_list
Caption: Supplemental Material
Genes (25): MAP1A NKAIN2 PDGFA VLDLR PPIA HOXD9 PCSK6 SH3GL3 TBP VEGFA HOXC11 ATOH8 HOXC10 HOXA13 THBD HOXA5 HOXD1 GDF15 BIN1 RPL13A MAL AVPR1A E2F2 PIWIL4 F3

Column: supp_gr.249219.119_Supplemental_Table_S2.xlsx.xlsx-IDHwt-Supplemental_Table_S2_xlsx_List_of_affected_CGI_promoter-controlled_genes_identified_in_IDHwt_glioma_samples
Caption: Supplemental Material
Genes (1280): DEGS2 NUSAP1 MSH5 H4C6 ANKRD18A CYP24A1 AKAP11 HIC1 MAN2A2 DOK2 DYNC2I2 RAB6B CAV1 PDE3A KIF1A CHGA C9 ACP5 OIP5 DTX3L SPOCK1 ADAMTS9 PPM1H MTMR7 SALL4 MAL NCOA7 KRT18 TPRG1 PDE11A ACKR3 CYTH1 IDI1 HOXC10 PLEK2 C2CD4D MTFP1 TMEM179 HEYL RNF141 HASPIN GDF15 SOCS1 PSMB8 FZD9 TACC3 DDX11 VGLL2 CENPF GCOM1 C8orf34 TYMP BOK DIAPH3 GPR37 TRIM59 TRPV3 DLGAP5 GCLC NECAB1 TARS3 AJM1 STMN1 LY6K PKN3 PABPC1L LMO2 GPR62 TESK2 RAD51 PDLIM1 FOXM1 TRIB2 KLHL32 SCOC IKBIP CLIP3 SERTAD4 NAT16 RRM2 VRK2 S100A11 KCNH8 MT1X DAPK2 AURKB CCNA2 ACOXL TNFRSF10C SLC12A2 RPS6KA5 OSMR CYB5R2 MRPL48 ICAM3 NHLRC1 TMEM144 TPRG1L SQOR LAMC3 CPPED1 LAMB2 CIP2A MCM10 ACBD7 PDE8A PLCE1 DACT3 UBE2C DEUP1 VWA1 C1QL1 CCDC85A NIPAL3 HELLS CRIPTO FAM111A BRCA2 TRIB3 H2BC12 SPATA32 NEIL3 GOLGA7B GALR1 ZFR2 H2AC16 THBD KCNK12 NECTIN1 TNFAIP3 FBN3 CATSPERE ATP1B1 TDRD6 EXO1 LDLRAP1 DLG2 CDCA5 TYRO3 LRRC8B H2AC15 H2AC13 KCNH1 FAXDC2 S100A6 MELK RTN3 TCF19 PRCD RNF122 GLP1R FRYL ONECUT1 IL4I1 CCNI2 FAM13C TEAD2 NKAPL DLL4 MAN2A1 GREB1L CLSTN2 CISH SLCO3A1 GABBR2 TTK CLASP2 VASP TP53INP2 CEBPD ANO1 LPAR1 GALNT6 KDR RBM11 ATP2C2 VAMP1 MFSD6 NIBAN1 AVPR1A PLLP ACER3 TMCC3 IPO13 BACE1 SLC25A48 FILIP1L OR2L13 TCP11L2 ARAP2 FBXO15 CKS2 PLCL1 NPAP1 PLAAT5 WDR72 RAB6C KIFC1 PCDH12 ARSJ MAP6D1 NUAK1 NKX2-5 FSTL4 CNGA3 IRF1 IQGAP3 BRIP1 PPP2R3A ANO4 PIEZO2 ADAMTS8 CDC45 H4C13 TLL1 CDC42EP2 C11orf96 GPRC5B ADGRL4 NRG3 KIF6 HOXD8 PHETA2 FKBP10 SYT14 IRX5 LPL GLDN MKI67 IKZF5 PCDHAC2 IGF2BP3 DHDH TUNAR CATSPERT MAD2L1 FOXL2NB IL18R1 FRMD3 GRIN2A ADAMTS15 KIAA0040 EDIL3 NPNT DEPDC1 EPHA6 HOXA2 NPC1 IL1R1 FOXL2 SYNDIG1L NMB SLC39A14 LIMD1 PXK CAMK4 LSP1 KIF5C MDK MYRIP H3C13 PLOD2 FAM20A SUSD5 SCNN1B TTLL7 VENTX MTUS1 GINS1 GOLGA7 STAB1 RHOD SIX4 HJURP CNTN1 LACC1 SLC25A2 NKX6-1 DRC11 VASH2 MT1H MAP3K20 RUNDC3B FNDC3B SCD PLAU COX7A1 MMP25 KIF15 DIPK2A BARX1 MYBL2 PM20D1 APBB1 CXCL1 C10orf90 ROGDI LMNB1 CTHRC1 TAP1 WBP2 CRB3 HOXD1 DCAF4L2 FN1 CD58 TRIQK NEO1 GTSE1 TRAM1L1 SGO1 RAP1GDS1 PRKACB CAMK2G PNMT VIM WWTR1 RANBP17 SMO SLC47A2 CFAP45 ZNF233 EXPH5 ANKRD53 NPAS4 TIMP3 FAAH WDR62 ETV2 CASP6 ZNF540 SP6 KIF18B CDC25A PPP3CB PAX3 C1orf198 C12orf76 ANXA3 PAIP2B CD55 PTPRT RGCC GJA3 TLE4 BCL6B ENPEP PPIC CMTM3 MAP1A EIF4EBP1 IGFBP2 SEC61G POPDC3 MYC CA9 SLC6A20 PRC1 LANCL1 NXPE3 PLSCR2 SYT9 HOXA13 TEAD4 GMNC RAB34 MCUB SFRP1 LAYN CYP2J2 LAMC1 ULBP1 HSPA6 COL1A1 PKP2 DEPDC7 CLVS2 IGSF8 PPP1R14B GLTP ADRA2A MYLIP EPS15 PHLDA2 MACIR SH3BP5 TENT5B TNFRSF13C HPGD AMN1 SNORC CNGA4 SCTR AKAIN1 RAPGEF4 H4C2 IGFL4 LTBP2 TUBB4A SPRY1 ACE FAM111B FBXL2 CDH20 CD47 ITPRIPL1 ZWINT PCDH9 NEK6 RIPPLY2 PCDHA6 FBXO27 CDCA3 FOXJ1 SH3BGRL2 PXDNL TRIM2 KIAA0319 CERCAM RUNX3 N4BP2 CDNF C1QL2 FN3K LRP2 PIK3IP1 C17orf107 LGI3 TRAF5 CHADL RUMY4 LIPE RHOC CACNA2D3 PRDM1 SORT1 NODAL EVC SAMD12 FSTL1 IGF2BP2 LYNX1 KCNAB1 ALX3 ZBBX KCNJ10 HOXB9 MYO3A SHMT2 PRUNE2 CDK5R1 ADCY2 TUBB6 ASB2 LPCAT2 H2AC11 H2AC4 MYO18A AGTR1 FA2H ELAVL3 SOCS2 ACOT12 AK5 CCN1 CLIP4 TMCO4 KNL1 RASL10A DTNB USP31 TIMP4 PPP1R1B VDR HHIP PTGFRN SSTR2 NCAM2 LTF TMEM200A KCNJ2 EVC2 H3C10 KCNK1 POU2F3 PROS1 RDH10 USP54 FJX1 GUCY1B1 AVPI1 SORCS2 RASGRF2 CA11 FTCDNL1 GJA4 CBLN1 PTPRZ1 CIMAP1B NEBL PCLAF CDCA2 FMNL2 EPHB4 ARL5C CD14 COL21A1 PRR18 ADARB2 GINS2 AMER2 RBP7 GPX7 KRT83 ST6GALNAC3 COL15A1 MIPOL1 AURKA EME1 ABHD17B AK7 PRR5L PPP1R12B SLC30A4 CCDC110 WDR76 AKR1E2 H1-2 MKX RASL11A STEAP1B PTGDS FUT8 ACTA2 PCOLCE2 C1orf146 SERPINI1 TENT5A CCSER1 NIPA1 GPR4 CDK19 DNAJA4 SOX11 STEAP3 DDIAS MAP2K4 TPX2 NYAP1 PXDN NR2F2 KIAA1755 RASGRF1 GPRC5A SLC2A10 RBMXL2 NKAIN2 FOXD3 PLK1 HECW2 CHEK1 FGF12 LEP PBK ALAD PLD1 C1orf94 SH2D4A LRR1 STOX1 IL7 NCAPG QRFPR DRAM1 PEX5L ELOVL4 LRRC7 NDN CFL2 ABCC8 SIDT1 DBNDD2 SHCBP1 HLA-B ADAMTSL3 CA12 GADD45A SLAIN1 IGFBP5 LRRC32 ANKRD31 RERG KCNJ3 HIP1R FLT3 NKX3-2 SAXO5 TMEM74 C2CD4A LYPD1 CDH23 SDC1 TMTC4 H3C1 CLCF1 PLEKHG2 HOXC13 CEP55 CDC6 DYNLRB2 CYP27A1 TMTC2 ZC2HC1C GRIN2C NMI TRIP13 LEFTY2 MTHFD2 CACNG2 NEXN KCNE3 P4HA3 ADRB2 POLE2 FZD7 TOM1L2 ZYX MAG EXOC3L1 GJC1 PI16 NDC80 DPP10 LHPP KIF23 GNG5 SHOX2 TLCD3A KIF2C ERBB3 PTGIR FBXO43 SIK3 FAM124A SPATA17 RTN4 CDKL2 P2RX5 VSTM5 CDKN3 INPP1 G0S2 MYB GPR139 DOCK3 MYT1L SLC43A3 MARCHF4 USP18 ESYT3 ZNF728 EYA2 CLDN11 ITGA4 SOX4 CFAP299 PDGFC CENPW CLDND1 RBPMS2 KIF14 HLA-A LOX SH3GL3 PARP9 SECTM1 FBLIM1 DNAH11 DAB2 HAL KCNJ12 HMGCLL1 GBX2 SVIP MYD88 KSR2 PACC1 KANK4 RHOU H4C4 TMEM235 CHAD BRINP1 ANKRD18B CLIC1 FBXO5 USH1C SLC13A3 SP7 CENPK RUMY2 NAGS SEMA3F TGFA SKA1 FAM241A PHLDA1 ABCC3 STXBP6 COL4A1 CHGB F7 CCNJL CDCA4 CPEB3 TMEM278 MAP7 C12orf42 GRIN3A LEMD1 KNTC1 MICU3 PLEKHM3 C21orf91 IGFBP3 TCAF2 TMC7 C10orf53 CERKL TLCD4 KCNB1 EPB41L1 ADCY5 PTPRK FZD2 SOCS3 AJUBA KBTBD3 FAT4 ELAPOR2 HMMR CENPH KBTBD11 ENDOD1 TMEM98 CLXN ATP6V1E1 HR HACD1 FAM131C CLSPN SVOPL FRMPD1 ABLIM2 SLC16A8 BLM DOCK5 ABHD12B TGFB1I1 CDCA7 TNFRSF19 PCSK6 FANCD2 TSPAN12 PTTG1 LHFPL3 PRKCQ H3C7 PADI2 KLRG2 ODC1 AEN TACR3 EFEMP2 MYL9 EMILIN1 SGIP1 DZIP1L TPPP CD200 PLEKHA6 ESPL1 CPXM1 EGFLAM NLRP4 SLC44A1 PREPL ITGB3 SNCA COL4A2 STXBP5 CHEK2 SFRP4 ATF7IP2 SYCE2 DIPK1A CR2 LPGAT1 FOSL1 DHH RSPO2 TTC22 RGS9 TRAIP GSC E2F2 HOXC11 PEBP4 GAS2L3 COL13A1 ORC1 ASPA NT5C1A MOBP ELOVL7 DENND2D SPRYD3 MYLK CABYR VCL TGM2 HTRA4 POLQ GNAZ QDPR DUOXA1 LGR5 CALM2 APOB STK32B TIMELESS TPM2 HOXD9 H2AC12 TEAD3 KCNA6 MT1A H3C3 CALCR HENMT1 PHLPP1 TNFRSF4 M1AP ZAR1 RND3 CELF6 FNDC11 TMEM204 MMP2 ETV4 CENPO DAAM2 LOXL2 FAM50B DNAH6 CENPM FAIM2 OLFML2A TMEFF1 F2R ME1 PLSCR1 HROB FAM107B ZBTB42 MUC3A CPOX ADM2 PLVAP F2RL3 FGFR2 CKAP2L HOXC8 GLDC CAMK2N1 OSR1 FREM2 MAP3K21 H1-5 ECT2 LEF1 ATP8A1 TF PTP4A3 RHPN2 SPTLC2 LGALS3 NIPAL4 ERBB4 SINHCAF TSPYL5 ARFGEF3 GTF2A1L CSRP2 CENPU S1PR5 S1PR2 HNF4G TSPAN11 TCIRG1 DNM3 CPAMD8 ICAM1 TMC6 DGKE CYP39A1 KDELR3 POU4F1 PIP4K2A ULBP3 CCNB1 TGFBI HID1 DCHS2 MEGF9 MEGF10 KLHDC8A CLMN ELMO1 MT2A LAMP3 SHISA2 ASIC4 CXCL3 SVIL VEGFA LDHD CRTAC1 INA WHRN RUSC2 ASF1B CDH6 F3 COL5A1 CDK2 FUT9 CNMD CCNB2 AGTPBP1 CHRNA4 SDK2 CDCA8 PAQR4 BIRC5 TNFSF9 NTSR2 TMEM63A LURAP1 JPH3 SHISA7 CCDC169 PTX3 RASEF EXOC6B RCC1 CCP110 ASPDH ITGB6 HAS1 TSKU HILPDA GABRA2 CD151 LOXL1 PDK4 CD44 RTKN2 NEK2 PPP3R1 TRPV4 TAGLN2 ITGA1 ABHD6 KIF19 MMP14 KCNIP3 EBF3 FCHO1 TMEFF2 GALNT14 SPOCK3 MAK NALCN DNAJB2 JADE2 HOXD12 CFAP77 KCNA2 GJB6 SYDE2 CES4A ATRNL1 PLAC8 H2BC3 RAB20 HMCN1 HOATZ LAMA4 MTFR2 PPP1R3B COXFA4L3 H2BC9 RNF125 SLC31A2 VAV3 FHDC1 NCAPH FGF20 PPFIA2 ACSL1 HSPA2 HOXB2 FNBP1 TSPAN15 ETS1 CACNG1 PPM1K FAM178B PLEKHG3 NPM2 HK3 NOS1 YPEL2 GLI2 PRNP CARD10 ABCA1 NPR1 STPG2 TOR4A KIF11 MYO1B CD276 FANCA STEAP2 ETNPPL FKBP9 IQGAP2 MSMP HSD11B2 ZNF541 STX11 ARHGEF19 CNN3 H2BC11 SYNJ2 EPCAM DPYS CLDN16 TP53 KHDRBS2 TICRR SLC34A2 SCUBE1 REEP3 AFAP1L1 CDCP1 SHISA3 PLEKHB1 PVALEF CENPE HSPG2 SPC24 DTL DOC2B GJD2 PIMREG SACK1D FOXF1 H4C8 NDFIP2 TGIF2 MXRA8 DUSP26 PPP1R1A MARVELD3 STOX2 ANKRD40 TNFRSF10B SLC40A1 H3C2 USP44 CCDC177 ARHGAP42 CSRP1 KCTD8 CXCL2 FLVCR2 HTR1A TNFRSF10D NECTIN2 SYDE1 SLIT2 IFI30 H2AC8 FBXO39 PSEN1 HES1 ANKRD65 PDIA5 GCA SFTPC ALCAM TROAP NRP1 P3H4 ARRB1 NUF2 PYGL C1orf54 ZDHHC20 PLAUR TRIM17 NID1 STC2 TOP2A NKX6-2 GNG12 PAOX PRRX1 KCNMB4 STAC AKNAD1 STRN TMEM151A SOWAHA PLPP2 SECISBP2L WEE1 RBPMS SMIM1 YBX3 RYBP IQCJ-SCHIP1 KIF20A YPEL3 PRSS23 RNF13 HCN2 HS3ST5 XRCC2 GREM1 H2BC13 DSCAML1 CFAP20DC CPVL GAREM1 DYNC1I1 CYP7B1 HTRA3 KLHL33 FANCI BTBD8 CCDC102A BEST1 NRXN3 FCMR HMOX1 CHP2 FXYD1 TMEM51 SYNGR2 CDK1 H4C9 GPR157 PDE5A LIMCH1 RNF130 PARPBP ADIPOR2 FOXS1 SPAG5 HMGA2 TWIST1 PLEKHA4 DDAH2 PRLHR BIN1 DDX43 CPEB1 PLK4 SLC22A15 RBM44 SPX BUB1B TAFA4 ACAN HAPLN3 FBLN5 CRHBP HS3ST2 UGT8 ANLN DEPDC1B MOB3B FAR1 ADAM12 DHCR24 SLC25A21 TES ENPP4 RCAN2 EDNRA NGFR GYPC ANO6 CDKN1A VEPH1 SLIT3 RYR2 CA3 KLHL2 HBA2 ERICH5 CAVIN3 FMO5 HSPA12A SKA3 MTMR10 LARP6 TPPP3 FAM222A CRISPLD1 LPAR3 SPHK1 NLRC5 CDKN2D FHL3 CNNM1 PLIN5 CEP126 DOCK9 PRPH VAMP5 KCNA5 VSTM2B KIRREL1 KCNE4 COL14A1 KLHDC1 STK17A FEZ1 SFR1 MARCHF8 EVA1B SLC9A2 E2F7 ADGRE3 PIK3C2B TP53TG5 BTG4 ACP7 PGF DLL3 AIFM3 VAMP2 AFMID ACSL6 PAQR8 SLC25A27 PELI3 DEPTOR PPP1R14A NT5DC1 CYP1A1 TNNI3 PGBD5 AMH PSTPIP2 RGPD4 PLAAT3 RGPD3 PIP5K1B GALNTL6 TP53I3 SNX30 MORC1 VAX2 TTLL11

Column: supp_gr.249219.119_Supplemental_Table_S2.xlsx.xlsx-IDHmut-Supplemental_Table_S2_xlsx_List_of_affected_CGI_promoter-controlled_genes_identified_in_IDHmut_glioma_samples
Caption: Supplemental Material
Genes (813): NIPA1 ME1 CENPF ITGA1 AJM1 TP53 AK7 NEIL3 DNAJA4 FAM86B1 RPP25 LOX IGFBP7 H2AC16 TARS3 CLDND1 CAMK2N1 NUSAP1 PLIN5 FOXS1 APOLD1 AQP5 PNLDC1 DOHH PM20D1 SLC19A3 TMEM235 COX7A1 FFAR1 EDNRA OLFML2A FGFR2 DAB2 CEP85 ENOSF1 POPDC3 TOP2A RYBP TMEM74 TMC6 TSPAN15 ZNF729 MTURN DEPTOR ABCA1 UBE2C SNCA ABHD17B CLCF1 SKA3 NDRG1 LURAP1 ARHGAP31 ADCY5 USP31 FRYL TP53I3 EGLN3 ASF1B HES7 CSRP2 PAQR8 ACOT11 F2RL3 PRODH SHD TIMP3 PLD1 ANPEP UST PPP1R14A HEATR4 CA12 EXD1 E2F2 GPRC5B TSPYL5 CDKL2 TOM1L1 NKAPL TMTC2 S1PR2 STARD5 SFTPC HSF2BP TMCC3 SLC12A2 RETREG1 CXCL3 KRT18 GPR62 PPM1J PLAAT5 C1QL2 LPGAT1 AJUBA DIPK2A PXDN ASCL1 RCAN2 TSPAN11 CRHBP TPX2 TGFB1I1 HK3 LYNX1 EIF4EBP3 GNG7 IGFBP1 PAPPA KIAA0040 NHLRC1 CDKN1A GLDN CDK1 BMP8A RSPH9 HMCN1 AFAP1L1 HAL PDE5A ANO4 CDCA7 GPRC5A TSPAN5 CES4A RTN4 RPL22L1 FCHO1 SLC22A15 RAB42 CFAP300 PNMT FERMT1 ELAPOR2 SPOCK3 PRKACB IL1R1 KIF20A STMN1 FERMT3 PSMB8 SVOPL CENPK YDJC CLEC1A KIF18B COL15A1 LEFTY2 SERHL2 NRP1 CALM1 NIPSNAP3B MATN2 SLC25A2 STPG2 VWA1 TYRO3 H2AC13 GREM1 PLAUR SP7 YWHAG DBNDD2 PARD3 RIPK4 SHISAL2B ZDHHC23 FAM110B FN1 ADGRL4 SOWAHA GATA2 SERPINI1 PRR18 VEPH1 TUBB4A MCM10 BEND7 TMEM204 NCAPG RPLP0 EPB41L1 DOK2 NMB ASB2 LSP1 MFAP2 HOXA5 TGFBI LIPE KIF14 CHST9 GRIN2A STMND1 CNMD MYC FUT8 PLAG1 MTHFD2 ATP6V1C2 FOXC1 CLXN RHOU ALDH1A3 ARRB1 TNFRSF19 FXYD1 GRIK1 CBLN3 RAB31 SPTLC2 NAT16 LPAR1 PGF CABCOCO1 PRTG GDF5 IQCJ-SCHIP1 BOC SECTM1 GCA KIF16B IL20RA CREB5 HEYL KRT83 ZC2HC1C EDIL3 TMEM45B IQGAP2 DRAXIN PRDM1 AURKB SLC31A2 CLMN PHLDA1 H2AC4 NFE2L3 APOB CACNG5 CPOX TICRR PIWIL4 SYCE2 GABRA2 SLC40A1 DHH MACIR GMNC SORT1 DLGAP5 KIRREL1 FAIM2 KIF5C DUSP10 EGFLAM CHRNE CFL2 FOXM1 KDELR3 IL15 SOX4 JAM3 H2AC11 PITHD1 TACC3 PCDH9 SPAG6 E2F7 EPHB2 PBK NMNAT3 FHIP1A BRCA2 PRSS23 NCOA7 HENMT1 TPPP3 BIN1 LHFPL3 LPL CCL28 STK17B HOATZ ATP8A1 CXCL1 C21orf91 CDC42EP2 TTLL7 CPPED1 HASPIN FAM241A TNFRSF10B H3C10 TNFAIP3 SCD ZDHHC20 TMBIM1 PAIP2B ADAMTS20 LTBP2 H4C13 KIF19 MAP7 LAMC1 CENPV ASPA EXOC3L2 CTSV TMC7 PCTP HES6 RRM2 KIF2C NIPAL4 LRRC32 NES RAB20 STK33 FCMR CPQ PSEN1 MT1X ABHD12B KLRG2 BTBD3 QNG1 CPEB1 CDK19 AFMID PDGFA FAM111B ICAM1 AK5 HS3ST5 ATP1B1 GLCE PDE11A STRN UGT8 CPEB2 CENPM PDLIM1 LHX5 DHCR24 TRIM2 FLVCR2 FAM124A SYNE2 CPNE4 MFSD6 TSHR TSPAN12 C10orf90 NAGS SORCS2 PKN3 GDF15 ASPHD2 BCL6B THBD MFSD2A SCUBE2 BDH1 OPN3 ENDOD1 IRF4 ATOH8 ABCB4 ADARB2 ANTXR1 OPLAH SIDT1 TACSTD2 CDCA2 H2BC13 CD14 PCOLCE TEAD2 MAL CDC25A PEX5L SELENOW CYP27A1 H3C7 TPPP QDPR CEP55 GALNT6 TMEM165 PIMREG JHY AMER2 TPRG1L S1PR5 RAP1GDS1 HJURP LRRC9 NCAPH LPAR3 MAG TP53TG5 LRRC8B TNFRSF10D MOBP RCAN3 COX4I2 ASPRV1 SAMD12 CPVL CLDN11 HPDL LDLRAP1 PTPRK MMP14 ICAM3 LRP2 ARAP2 TECPR2 CPAMD8 GTSE1 KCNA5 TTLL11 LACC1 NKX6-2 C2CD4D NECAB1 STXBP3 PRRX1 DRAM1 LEF1 FAHD2B PTPRZ1 MATN3 PLLP CDKN2D TMEM98 GJA4 TBX3 FHDC1 SLC5A3 MMP2 DGKE TESK2 DHDH SLAIN1 HMOX1 VAMP2 NPFFR1 STON1-GTF2A1L ENPEP VRK2 PRR5L JUP SIX6 SP6 CYB5R2 SLC25A21 RAMP2 H2BC3 RNF13 ANKRD65 H3C3 ACP5 TTC23L LAMA4 HSPA1A CCDC110 BACE1 EVA1B COBL RAB6C CKAP2L NPR1 RAB36 DDX11 CHAD HECW2 HSPA12A MELK TCAF2 CYP7B1 PDE8A FEZ1 GLTP RNF125 KIF23 PLEK2 ZEB1 KLHL33 NRXN3 IRF1 DTL NEO1 SSX2IP FBLIM1 NT5DC1 KCNK1 VIM EGFR TROAP TTK GAS7 CATSPERT NODAL PHF21B CERCAM CHP2 ST3GAL4 GADD45A SIX4 WHRN LANCL1 ASPDH LAMP3 SKA1 TMTC4 EMILIN1 MUC1 IPO13 PCDHAC2 ZWINT TUBB6 POLQ TMEM63A DZIP1L TBC1D12 HAP1 ARSI PLAAT3 NDC80 KIF11 PTGIR RASGRF2 IFI30 MAN2A2 P3H2 CLIC1 CCDC158 AIFM3 CKS2 SVIP BOK CENPU CPXM1 TGFA CCNB2 RBM11 RAPGEF5 MEGF11 VLDLR IQGAP3 AHNAK2 SCUBE1 KLHL32 WDR47 DLG2 LAMC3 COL4A2 H1-5 CERS2 IL18R1 PIP4K2A H3C13 MEGF10 FOXL2 EIF4EBP1 HSD11B2 DPYSL5 CDC42EP1 SOCS3 CD55 NCALD ACP7 SH3GL3 KIF13B ANLN TMEM200A IGSF8 H3C2 STEAP1B SLC16A8 ITGA2 SOX11 ITGB3 CCDC122 PPM1H LOXL2 ESPL1 DYNC1I1 ISM1 MBOAT1 CCNO ITGA4 GOLGA7 LIMD1 NDFIP2 KLHL2 TP53INP2 CDK2 PTTG1 TEAD4 CACNA2D1 NPY2R DIAPH3 CCP110 PLEKHG4 KCNA2 ABLIM2 ADGRE3 DMRTA2 RDH10 ADORA1 FAM50B TLCD4 TLE4 TNFRSF10C MARVELD3 CCNI2 PLPP2 ERBB3 TF ADAMTS18 H2BC9 DAPK2 PLCL1 PLEKHG3 KIF15 CA9 GPR37 TVP23C PLEKHB1 SECISBP2L PIP5K1B ANO6 EPHA2 SEMA3C NUAK1 FAM131B STX11 PLEKHA4 BMP2 HBA2 TAFA4 PRIMA1 LMNB1 GPNMB VAX2 ADAMTS15 SERTAD4 FAM178B C1QL1 MYBL2 GRHL3 PSTPIP2 PRKCQ MAN2A1 NPC1 FAXDC2 CCNE2 MYL9 PXK LHPP FOSL1 CLDN16 ADAMTS5 FMNL2 KIAA1614 SGO1 AKR1E2 TMEM52 TRPV4 CORO2B ABCA5 CYP2J2 CMTM3 SHISA2 PAOX YPEL2 PACSIN3 FSTL1 HHIP ZNF541 RNLS CFAP299 ERG C11orf96 KCNMB4 NIPAL3 STAB1 SPC25 MYO18A KCTD8 CXCL2 AMH TLE6 ZMYND12 TRIM59 BUB1B ETS1 MAP6D1 CA11 FAM53B NKAIN2 LARP6 BMF AIF1L ANK3 PRPH NIBAN1 NDE1 PCSK6 PPP1R36 STC2 MTUS1 EZH2 PIK3C2B FAM20A ANKRD30A MSH5 SSH3 PIEZO2 SINHCAF SYNJ2 S1PR4 PCDH12 IFT80 HSPA2 TLL2 CLDN5 COL4A1 HID1 ROGDI TMEM151A IRX3 GJC1 DOCK5 GSC DLL3 CHRM3 MET KIAA0319 SPC24 HTATIP2 C1QL4 CD151 NXPE3 PICK1 TACR3 EPS15 DNAJB2 FAM107B HSPA1B DLL4 POPDC1 SLCO3A1 FA2H PAPSS2 CSRP1 GPER1 ZNF365 TMEM278 FBXO27 PLEKHG2 TMEM144 EXO1 CCDC177 TCFL5 F2R TMEM191C AGTPBP1 YBX3 DERL3 HAPLN3 HAPLN2 KCNJ2 LITAF CLSTN1 NID1 WEE1 MT2A CHN2 DRC1 THBS1 FAAH STXBP6 SLC13A3 PLEKHA1 MKI67 CDC45 FNBP1 GNAI1 HELLS CBR1 GPR4 H2AC15 KIFC1 RYR2 RBP7 LGI3 KNL1 MMP25 LIMCH1 COL1A1 HSPG2 STOX2 PTX3 SYNDIG1 EXOC3L1 TNFRSF4 C1orf94 PROS1
